Paper: PMC12610168
Gene lists read by software from the paper's tables and supplementary files (Rummagene). Names were converted to human gene symbols, whatever the organism studied; row order is not kept.

Column: animals-15-03082.nxml-Table_1-Symbol
Genes (8): AGBL1, CACNG1, DUSP13A, DUSP29, MYH8, MYO18B, MYOM2, TP63
